Paper: PMC3579780
Gene lists read by software from the paper's tables and supplementary files (Rummagene). Names were converted to human gene symbols, whatever the organism studied; row order is not kept.

Column: pone.0057840.s004.xlsx-Table_1-Unnamed_6
Caption: SMAD, TCF/LEF, AP-1, STAT, and KF-kappaB, many of which are conserved with R. norvegicus (**Table S2**)  Transcription factor binding sites upstream of M. musculus Bmp3.(XLSX)  Click here for additional data file
Genes (102): AHR, AIRE, ALX4, BACH1, BACH2, BPTF, CEBPA, CEBPZ, CP, CREB1, CRX, DBP, DDIT3, E2F1, E4F1, EBF1, EFNA2, EGR3, EGR4, ELK1, ETS1, ETV4, FOXA1, FOXB1, FOXJ2, FOXL1, FOXM1, FOXO1, FOXO4, GATA1, GATA2, GATA6, GFI1, GTF2I, GTF3A, HES1, HMX1, HNF1A, HOXA3, HSF1, HSF2, IKZF1, IL6, IRF1, KLF12, LEF1, MAFF, MAZ, MYB, MYOD1, MZF1, NANOG, NFE2L1, NFKB1, NKX2-5, NKX3-1, NR2F2, NR5A1, NR6A1, ONECUT1, PATZ1, PAX2, PAX3, PAX4, PAX6, PAX8, PAX9, PEBP1, PITX2, PKNOX1, POU3F2, PPARA, PPARG, REPIN1, RFX1, RUNX1, SF1, SOX5, SOX9, SREBF1, SRF, SRY, STAT1, STAT3, STAT5A, STAT6, TAL1, TBX5, TCF4, TEAD1, TFAP4, TNFRSF25, TTF1, USP7, VDR, WT1, XBP1, YY1, ZBTB14, ZEB1, ZNF350, ZNF423

Column: pone.0057840.s004.xlsx-Table_1_2-Unnamed_1
Genes (116): AHR, AIRE, ALX4, AR, ARID5B, ATF1, ATF3, ATF6, BACH1, BACH2, BPTF, CEBPA, CEBPZ, CREB1, CRX, DBP, DDIT3, DR1, E2F1, E2F4, E4F1, EBF1, EGR2, EGR3, EGR4, ELF1, ELK1, ETS1, ETV4, FOXJ2, FOXM1, FOXO1, FOXO3, FOXO4, FOXP1, GATA1, GATA2, GATA6, GC, GFI1, GTF2I, GTF3A, HES1, HIC1, HMGA1, HMX1, HNF1A, HNF4A, HOXA3, HSF1, HSF2, IKZF1, IL6, IRF1, KLF12, LEF1, MAF, MAFF, MAZ, MECOM, MEF2A, MEIS1, MYB, MYCN, MYOD1, MZF1, NANOG, NF1, NFE2, NKX2-5, NKX3-1, NR6A1, NRF1, ONECUT1, PATZ1, PAX2, PAX3, PAX4, PAX5, PAX6, PAX8, PAX9, PEBP1, PITX2, PKNOX1, POU3F2, PPARA, PPARG, REPIN1, RFX1, SF1, SMAD4, SOX5, SOX9, SP1, SP3, SREBF1, SRF, SRY, STAT1, STAT3, STAT5A, STAT6, TAL1, TBX5, TCF4, TNFRSF25, TTF1, USP7, VDR, WT1, XBP1, YY1, ZBTB14, ZEB1, ZNF350

Column: pone.0057840.s009.xls-Sheet2-Unnamed_2
Caption: musculus and H. sapiens, then identified conserved transcription factor binding sites using rVista 2.0 (**Table S7**)  Transcription factor binding sites conserved between M. musculus and H. sapiens in the region upstream of Bmp3.(XLS)  Click here for additional data file
Genes (11): CRX, DDIT3, FOXJ2, JUN, KLF12, LEF1, NKX2-5, ONECUT1, PITX2, STAT3, VDR

Column: pone.0057840.s009.xls-Conserved_with_Humans_1_8kb-Analysis_begun_on_Mouse_98852642-98854502_and_human_NC_000004_11_81949672-81951786; pone.0057840.s009.xls-Conserved_with_Humans_3kb-Symbol
Genes (11): CRX, DDIT3, FOXJ2, KLF12, LEF1, NKX2-5, NR2F1, ONECUT1, PITX2, STAT3, VDR
